Source: Rummagene, which extracts columns of genes from supplementary tables. Genes are given as human symbols even where the study used another organism, and not in the table's order.

Genes (196): ABCA2, ABCC9, ACTC1, ADAMTS10, AGPS, AKAP6, AMBRA1, ANK3, ANKHD1, ARHGAP29, ARID1B, ATG2A, ATL2, ATP13A1, ATP2B1, ATP2C1, ATP8B2, BBS2, BCAR1, BCOR, BRAF, CACNA1C, CACNA1H, CAD, CDK13, CERT1, CHD4, CHD7, CHD8, CITED2, CLCN7, CLSPN, CLUH, COL11A1, COL1A2, COL27A1, COL3A1, COL6A1, COPS6, CREBBP, CRELD1, CTDP1, CTNNB1, CYFIP1, DGKD, DHCR7, DLL4, DOCK6, EFTUD2, EHMT1, EIF6, ENAH, EOGT, EP300, ESCO2, EVC, EVC2, FAM135A, FARSB, FBLN1, FBN1, FBN2, FHIP1B, FLT4, FMR1, FOXC1, FOXO1, FRYL, GANAB, GATA4, GATA5, GATA6, GDF1, GNA12, GOT2, HAND1, HAND2, HDAC7, HERC1, HRAS, INO80, ITGB1, ITPR1, JAG1, JAG2, KANK2, KANSL1, KAT6A, KAT6B, KCNH2, KDR, KIF13A, KMT2A, KMT2B, KMT2D, KMT2E, KRAS, LAMA5, LRP1, LRP5, LTBP4, LZTR1, MACF1, MAGI1, MAP2K1, MAP2K2, MAPK8IP3, MBD6, MEGF8, MEIS2, MESD, MKKS, MYBPC3, MYH6, MYH7, MYO18A, NEK8, NF1, NFATC4, NIPBL, NKX2-5, NNT, NODAL, NOTCH1, NOTCH2, NPHP3, NR2F2, NRAS, NSD1, NSD2, OFD1, PAN2, PIAS3, PIK3C2B, PKD1, PLEKHO1, PLXND1, PTPN11, PTPRF, QSER1, RAB23, RAD54L2, RAF1, RBFOX2, RECQL4, RIT1, ROR2, RYR2, RYR3, SALL1, SCN5A, SHOC2, SIPA1L2, SLC12A2, SLC4A2, SLIT3, SMAD2, SMAD3, SMAD4, SMAD5, SMAD6, SMARCA4, SMARCC1, SMURF1, SOS1, SOS2, SOX13, SPTBN1, SSH1, SSH2, STRA6, SULF1, TAB2, TBX1, TBX18, TBX20, TBX5, TCF12, TCF7L1, TCF7L2, TENM4, TFAP2B, TGFBR1, TGFBR2, TMOD3, TMTC2, TNS1, TSC1, UBAP2, UBR1, USP25, WDR70, ZC3H3, ZEB2, ZIC3, ZMIZ1
Column: 42003_2023_4565_MOESM8_ESM.xlsx-4_CHD-related_gene_sets-Summary_of_four_CHD-related_gene_sets
Caption: tests for enrichment analyses of these modules against four CHD-related gene lists (Supplementary Data **5**)  Supplementary Data 5

Genes (197): ABCA2, ABCC9, ACTC1, ADAMTS10, AGPS, AKAP6, AMBRA1, ANK3, ANKHD1, ARHGAP29, ARID1B, ATG2A, ATL2, ATP13A1, ATP2B1, ATP2C1, ATP8B2, B3GLCT, BBS2, BCAR1, BCOR, BRAF, CACNA1C, CACNA1H, CAD, CDK13, CERT1, CHD4, CHD7, CHD8, CITED2, CLCN7, CLSPN, CLUH, COL11A1, COL1A2, COL27A1, COL3A1, COL6A1, COPS6, CREBBP, CTDP1, CTNNB1, CYFIP1, DGKD, DHCR7, DLL4, DOCK6, EFTUD2, EHMT1, EIF6, ENAH, EOGT, EP300, ESCO2, EVC, EVC2, FAM135A, FARSB, FBLN1, FBN1, FBN2, FHIP1B, FLT4, FMR1, FOXC1, FOXO1, FRYL, GANAB, GATA4, GATA5, GATA6, GDF1, GNA12, GOT2, HAND1, HAND2, HDAC7, HERC1, HRAS, INO80, ITGB1, ITPR1, JAG1, JAG2, KANK2, KANSL1, KAT6A, KAT6B, KCNH2, KDM6A, KDR, KIF13A, KMT2A, KMT2B, KMT2D, KMT2E, KRAS, LAMA5, LRP1, LRP5, LTBP4, LZTR1, MACF1, MAGI1, MAP2K1, MAP2K2, MAPK8IP3, MBD6, MEGF8, MEIS2, MESD, MKKS, MYBPC3, MYH6, MYH7, MYO18A, NEK8, NF1, NFATC4, NIPBL, NKX2-5, NNT, NODAL, NOTCH1, NOTCH2, NPHP3, NR2F2, NRAS, NSD1, NSD2, OFD1, PAN2, PIAS3, PIK3C2B, PKD1, PLEKHO1, PLXND1, PTPN11, PTPRF, QSER1, RAB23, RAD54L2, RAF1, RBFOX2, RECQL4, RIT1, ROR2, RYR2, RYR3, SALL1, SCN5A, SHOC2, SIPA1L2, SLC12A2, SLC4A2, SLIT3, SMAD2, SMAD3, SMAD4, SMAD5, SMAD6, SMARCA4, SMARCC1, SMURF1, SOS1, SOS2, SOX13, SPTBN1, SSH1, SSH2, STRA6, SULF1, TAB2, TBX1, TBX18, TBX20, TBX5, TCF12, TCF7L1, TCF7L2, TENM4, TFAP2B, TGFBR1, TGFBR2, TMOD3, TMTC2, TNS1, TSC1, UBAP2, UBR1, USP25, WDR70, ZC3H3, ZEB2, ZIC3, ZMIZ1
Column: 42003_2023_4565_MOESM8_ESM.xlsx-4_CHD-related_gene_sets-Unnamed_3
Caption: tests for enrichment analyses of these modules against four CHD-related gene lists (Supplementary Data **5**)  Supplementary Data 5

Genes (6): ACTC1, MYBPC3, MYH7, NKX2-5, TBX20, TBX5
Column: 42003_2023_4565_MOESM16_ESM.xlsx-qPCR_IPS-Unnamed_2; 42003_2023_4565_MOESM16_ESM.xlsx-t-test_IPS-Target_gene
Caption: of NKX2-5, ACTC1, and TBX20 were significantly downregulated (Supplementary Fig. 9a and Supplementary Data **13**)  Supplementary Data 13

Genes (9): ACTC1, GATA6, MYBPC3, MYH6, MYH7, NKX2-5, TBX20, TBX5, TMC6
Column: 42003_2023_4565_MOESM16_ESM.xlsx-qPCR_CMs-Unnamed_2; 42003_2023_4565_MOESM16_ESM.xlsx-t-test_CMs-Target_gene
Caption: of NKX2-5, ACTC1, and TBX20 were significantly downregulated (Supplementary Fig. 9a and Supplementary Data **13**)  Supplementary Data 13

Genes (21): ABAT, ABCD2, ACO1, ADCYAP1, AKAP5, ANGPT2, ANO4, APOL3, APOL6, AREG, ARL4C, ART3, AUTS2, BCAS1, BCL2L2-PABPN1, BHLHE41, BHMT2, BMP2, BNIP3L, BSN, BTG2
Column: 42003_2023_4565_MOESM9_ESM.xlsx-ceRNA_results-Unnamed_2; 42003_2023_4565_MOESM9_ESM.xlsx-ceRNA_results-Unnamed_3
Caption: of 10 hub CNV-lncRNAs mediating ceRNA networks were identified (Supplementary Fig. 3; Supplementary Data **6**)  Supplementary Data 6

Genes (12): ABCC9, ACTC1, GATA6, HAND1, HAND2, MYBPC3, MYH6, MYH7, NKX2-5, SMAD6, TBX20, TBX5
Column: 42003_2023_4565_MOESM14_ESM.xlsx-tpm_of_all_CD_samples-Unnamed_1; 42003_2023_4565_MOESM14_ESM.xlsx-Expression_trend_in_CD_dataset-Unnamed_3; 42003_2023_4565_MOESM14_ESM.xlsx-Correlation_in_CD_dataset-Unnamed_1; 42003_2023_4565_MOESM14_ESM.xlsx-Correlation_in_CD_dataset-Unnamed_5; 42003_2023_4565_MOESM4_ESM.xlsx-Correlation_in_balck_module-Correlation_of_30_CNV-lncRNAs_and_12_coexpressed_CHD_genes_in_non-syndromic_black_module_calculated_with_developmental_dataset; and 3 more
Caption: cardiomyocyte differentiation datasets (n = 297) (Fig. 7b; Supplementary Fig. 7; and Supplementary Data **11**)  Supplementary Data 11

Genes (207): ACTB, ADNP, ADSL, AFF2, AHDC1, ALDH5A1, ANK2, ANK3, ANKRD11, AP2S1, ARHGEF9, ARID1B, ARX, ASH1L, ASXL3, ATRX, AUTS2, BAZ2B, BCKDK, BCL11A, BRAF, BRSK2, CACNA1A, CACNA1C, CACNA1E, CACNA2D3, CAPRIN1, CASK, CASZ1, CDKL5, CELF4, CHAMP1, CHD2, CHD3, CHD7, CHD8, CIC, CNOT3, CORO1A, CREBBP, CSDE1, CSNK2A1, CTCF, CTNNB1, CUL3, DDX3X, DEAF1, DHCR7, DIP2A, DLG4, DMPK, DNMT3A, DPYSL2, DSCAM, DYNC1H1, DYRK1A, EBF3, EHMT1, EIF3G, ELAVL3, EP300, FMR1, FOXG1, FOXP1, FOXP2, GABRB2, GABRB3, GFAP, GIGYF1, GIGYF2, GNAI1, GRIA2, GRIN2B, HDLBP, HECTD4, HIVEP2, HNRNPH2, HNRNPU, HRAS, IQSEC2, IRF2BPL, KANSL1, KATNAL2, KCNB1, KCNQ3, KDM3B, KDM5B, KDM5C, KDM6B, KIAA0232, KMT2A, KMT2C, KMT2E, KMT5B, LDB1, LRRC4C, LZTR1, MAGEL2, MAP1A, MBD5, MBOAT7, MECP2, MED13, MED13L, MEF2C, MEIS2, MKX, MYT1L, NAA15, NACC1, NBEA, NCKAP1, NCOA1, NF1, NIPBL, NLGN2, NLGN3, NLGN4X, NR3C2, NR4A2, NRXN1, NRXN2, NRXN3, NSD1, NUP155, PACS1, PAH, PAX5, PCCB, PCDH19, PHF12, PHF2, PHF21A, PHF3, PHIP, POGZ, POMGNT1, PPP1R9B, PPP2R5D, PPP5C, PRR12, PSMD12, PTCHD1, PTEN, PTK7, PTPN11, RAI1, RELN, RERE, RFX3, RIMS1, RORB, SATB1, SCN1A, SCN2A, SCN8A, SETBP1, SETD1A, SETD2, SETD5, SHANK2, SHANK3, SIN3A, SKI, SLC6A1, SLC9A6, SMARCA2, SMARCA4, SMARCC2, SON, SOX5, SPAST, SRCAP, SRPRA, STXBP1, SYN1, SYNGAP1, TANC2, TAOK1, TBCK, TBL1XR1, TBR1, TCF20, TCF4, TCF7L2, TEK, TLK2, TM9SF4, TRAF7, TRIM23, TRIO, TRIP12, TSC1, TSC2, TSHZ3, UBE3A, UBR1, UPF3B, USP9X, VEZF1, VPS13B, WAC, WDFY3, ZBTB20, ZMYND8, ZNF292, ZNF462
Column: 42003_2023_4565_MOESM12_ESM.xlsx-ASD_gene_set-Unnamed_1
Caption: the same criteria as previous analysis, 1500 CNV-lncRNAs were selected for WGCNA with the 1**9**  Supplementary Data 9

Genes (207): ACTB, ADNP, ADSL, AFF2, AHDC1, ALDH5A1, ANK2, ANK3, ANKRD11, AP2S1, ARHGEF9, ARID1B, ARX, ASH1L, ASXL3, ATRX, AUTS2, BAZ2B, BCKDK, BCL11A, BRAF, BRSK2, CACNA1A, CACNA1C, CACNA1E, CACNA2D3, CAPRIN1, CASK, CASZ1, CDKL5, CELF4, CHAMP1, CHD2, CHD3, CHD7, CHD8, CIC, CNOT3, CORO1A, CREBBP, CSDE1, CSNK2A1, CTCF, CTNNB1, CUL3, DDX3X, DEAF1, DHCR7, DIP2A, DLG4, DMPK, DNMT3A, DPYSL2, DSCAM, DYNC1H1, DYRK1A, EBF3, EHMT1, EIF3G, ELAVL3, EP300, FMR1, FOXG1, FOXP1, FOXP2, GABRB2, GABRB3, GFAP, GIGYF1, GIGYF2, GNAI1, GRIA2, GRIN2B, HDLBP, HECTD4, HIVEP2, HNRNPH2, HNRNPU, HRAS, IQSEC2, IRF2BPL, KANSL1, KATNAL2, KCNB1, KCNQ3, KDM3B, KDM5B, KDM5C, KDM6B, KIAA0232, KMT2A, KMT2C, KMT2E, KMT5B, LDB1, LRRC4C, LZTR1, MAGEL2, MAP1A, MBD5, MBOAT7, MECP2, MED13, MED13L, MEF2C, MEIS2, MKX, MYT1L, NAA15, NACC1, NBEA, NCKAP1, NCOA1, NF1, NIPBL, NLGN2, NLGN3, NLGN4X, NR3C2, NR4A2, NRXN1, NRXN2, NRXN3, NSD1, NUP155, PACS1, PAH, PAX5, PCCB, PCDH19, PHF12, PHF2, PHF21A, PHF3, PHIP, POGZ, POMGNT1, PPP1R9B, PPP2R5D, PPP5C, PRR12, PSMD12, PTCHD1, PTEN, PTK7, PTPN11, RAI1, RELN, RERE, RFX3, RIMS1, RORB, SATB1, SCN1A, SCN2A, SCN8A, SETBP1, SETD1A, SETD2, SETD5, SHANK2, SHANK3, SIN3A, SKI, SLC6A1, SLC9A6, SMARCA2, SMARCA4, SMARCC2, SOS1, SOX5, SPAST, SRCAP, SRPRA, STXBP1, SYN1, SYNGAP1, TANC2, TAOK1, TBCK, TBL1XR1, TBR1, TCF20, TCF4, TCF7L2, TEK, TLK2, TM9SF4, TRAF7, TRIM23, TRIO, TRIP12, TSC1, TSC2, TSHZ3, UBE3A, UBR1, UPF3B, USP9X, VEZF1, VPS13B, WAC, WDFY3, ZBTB20, ZMYND8, ZNF292, ZNF462
Column: 42003_2023_4565_MOESM12_ESM.xlsx-ASD_gene_set-Unnamed_3
Caption: the same criteria as previous analysis, 1500 CNV-lncRNAs were selected for WGCNA with the 1**9**  Supplementary Data 9

Genes (86): ABCC9, ACTC1, ADAMTS10, ARID1B, BBS2, BCOR, BRAF, CDK13, CHD4, CHD7, CITED2, CREBBP, CRELD1, DHCR7, DLL4, DOCK6, EFTUD2, EHMT1, EOGT, EP300, ESCO2, EVC, EVC2, FBN1, FMR1, FOXC1, GATA4, GATA5, GATA6, GDF1, HAND1, HAND2, HRAS, JAG1, KANSL1, KAT6A, KAT6B, KMT2D, KRAS, LZTR1, MAP2K1, MAP2K2, MEIS2, MKKS, MYBPC3, MYH6, MYH7, NEK8, NF1, NIPBL, NKX2-5, NODAL, NOTCH1, NOTCH2, NPHP3, NR2F2, NRAS, NSD1, OFD1, PKD1, PTPN11, RAB23, RAF1, RECQL4, RIT1, ROR2, SALL1, SHOC2, SMAD2, SMAD3, SMAD4, SMAD6, SMARCA4, SOS1, SOS2, STRA6, TAB2, TBX1, TBX20, TBX5, TFAP2B, TGFBR1, TGFBR2, UBR1, ZEB2, ZIC3
Column: 42003_2023_4565_MOESM10_ESM.xlsx-88_CHD_genes-Summary_of_non-syndromic_and_syndromic_CHD_gene_sets_n_88
Caption: noticed that among the non-syndromic and syndromic CHD genes (n = 88; Supplementary Data **7**)  Supplementary Data 7

Genes (87): ABCC9, ACTC1, ADAMTS10, ARID1B, B3GLCT, BBS2, BCOR, BRAF, CDK13, CHD4, CHD7, CITED2, CREBBP, DHCR7, DLL4, DOCK6, EFTUD2, EHMT1, EOGT, EP300, ESCO2, EVC, EVC2, FBN1, FMR1, FOXC1, GATA4, GATA5, GATA6, GDF1, HAND1, HAND2, HRAS, JAG1, KANSL1, KAT6A, KAT6B, KDM6A, KMT2D, KRAS, LZTR1, MAP2K1, MAP2K2, MEIS2, MKKS, MYBPC3, MYH6, MYH7, NEK8, NF1, NIPBL, NKX2-5, NODAL, NOTCH1, NOTCH2, NPHP3, NR2F2, NRAS, NSD1, OFD1, PKD1, PTPN11, RAB23, RAF1, RECQL4, RIT1, ROR2, SALL1, SHOC2, SMAD2, SMAD3, SMAD4, SMAD6, SMARCA4, SOS1, SOS2, STRA6, TAB2, TBX1, TBX20, TBX5, TFAP2B, TGFBR1, TGFBR2, UBR1, ZEB2, ZIC3
Column: 42003_2023_4565_MOESM10_ESM.xlsx-88_CHD_genes-Unnamed_4
Caption: noticed that among the non-syndromic and syndromic CHD genes (n = 88; Supplementary Data **7**)  Supplementary Data 7

Genes (29): ABCC9, ACTC1, ADAMTS10, CHD7, DLL4, DOCK6, EOGT, EVC, FBN1, GATA4, GATA5, GATA6, HAND1, HAND2, MYBPC3, MYH6, MYH7, NKX2-5, NODAL, ROR2, SALL1, SMAD6, SMARCA4, TBX20, TBX5, TFAP2B, TGFBR2, ZEB2, ZIC3
Column: 42003_2023_4565_MOESM10_ESM.xlsx-DE_CHDgenes_in_heart_and_brain-29_differentially_expressed_DE_CHD_genes_in_heart_and_brain; 42003_2023_4565_MOESM10_ESM.xlsx-DE_CHDgenes_in_heart_and_brain-Unnamed_1
Caption: noticed that among the non-syndromic and syndromic CHD genes (n = 88; Supplementary Data **7**)  Supplementary Data 7

Paper: PMC9938258
